Paper: PMC4929354
Gene lists read by software from the paper's tables and supplementary files (Rummagene). Names were converted to human gene symbols, whatever the organism studied; row order is not kept.

Column: JEV-5-31209-s001.xlsx-pilot_0-Unnamed_4
Caption: Proteomics analysis of vesicles isolated from plasma and urine of prostate cancer patients using a multiplex, aptamer-based protein array  Click here for additional data file
Genes (960): A2M, ABL2, ACAN, ACE2, ACP1, ACP5, ACVR1B, ACVRL1, ACY1, ADAM12, ADAM9, ADAMTS1, ADAMTS13, ADAMTS15, ADAMTS4, ADAMTS5, ADCYAP1, ADGRG5, ADIPOQ, ADSL, AFM, AGER, AGR2, AGRP, AGT, AHSG, AIF1, AIMP1, AIP, AK1, AKR1A1, AKR7A2, ALB, ALCAM, ALPL, AMH, AMHR2, AMN, ANG, ANGPT1, ANGPT2, ANGPTL3, ANGPTL4, ANP32B, ANXA1, ANXA2, ANXA6, APCS, APOA1, APOB, APOD, APOE, APP, AREG, ARG1, ARID3A, ARPP19, ARSA, ARSB, ARTN, ASAH2, ASGR1, ATP5F1B, AURKA, AURKB, B2M, BCAM, BCAN, BCAR3, BCL2, BCL2A1, BCL2L1, BIRC3, BIRC5, BMP1, BMP10, BMP6, BMP7, BMPR1A, BMPR2, BMX, BOC, BPI, BRF1, BSG, BST1, BTK, C1QBP, C1R, C1S, C2, C3, C5, C6, C7, C9, CA1, CA10, CA13, CA3, CA4, CA6, CA9, CADM1, CADM3, CALR, CAMK1, CAMK1D, CAMK2A, CAMK2B, CAMK2D, CAMKK1, CAPG, CASP10, CASP3, CAST, CAT, CBX5, CCDC80, CCL1, CCL11, CCL14, CCL15, CCL16, CCL17, CCL18, CCL21, CCL22, CCL23, CCL24, CCL25, CCL27, CCL28, CCL3, CCL3L1, CCL5, CCL8, CCN2, CCN4, CCNB1, CD109, CD163, CD200, CD200R1, CD207, CD209, CD22, CD226, CD27, CD274, CD300C, CD33, CD36, CD4, CD48, CD55, CD5L, CD70, CD80, CD84, CD86, CDC37, CDC42BPB, CDH1, CDH12, CDH15, CDH2, CDH3, CDH5, CDH6, CDKN1B, CDNF, CDON, CFB, CFC1, CFD, CFH, CFHR5, CFI, CFL1, CFP, CHEK1, CHEK2, CHIT1, CHL1, CHRDL1, CHST15, CHST2, CHST6, CKAP2, CKB, CKM, CLEC11A, CLEC1B, CLEC4M, CLEC7A, CLIC1, CLU, CMA1, CMPK1, CNDP1, CNDP2, CNTF, CNTFR, CNTN1, CNTN2, CNTN4, CNTN5, COL18A1, COL23A1, COL8A1, COLEC11, COLEC12, COMMD7, COTL1, CPB2, CPE, CPNE1, CRIPTO, CRISP3, CRK, CRLF2, CRP, CSF1, CSF1R, CSF2, CSF3, CSF3R, CSK, CSNK2A1, CST1, CST2, CST3, CST4, CST5, CST6, CST7, CTF1, CTLA4, CTSA, CTSB, CTSC, CTSD, CTSE, CTSG, CTSH, CTSS, CTSV, CTSZ, CX3CL1, CXCL1, CXCL11, CXCL12, CXCL13, CXCL16, CXCL5, CXCL6, CXCL8, CYCS, CYP3A4, DAPK2, DBNL, DCN, DCTN2, DCTPP1, DDC, DDR1, DDR2, DDX19B, DHH, DIABLO, DKK1, DKK3, DKK4, DKKL1, DLL1, DLL4, DMP1, DNAJB1, DNAJC19, DPP7, DPT, DSG1, DSG2, DUSP3, DYNLL1, DYNLRB1, DYRK3, ECE1, ECM1, EDA, EDA2R, EDAR, EEF1B2, EFNA4, EFNA5, EFNB3, EGFR, EHMT2, EIF4G2, EIF5, EIF5A, ELANE, ENG, ENPP7, ENTPD1, ENTPD3, ENTPD5, EPB41, EPHA1, EPHA10, EPHA2, EPHA3, EPHA5, EPHB2, EPHB4, EPHB6, EPO, EPOR, EPS15L1, ERAP1, ERBB2, ERBB3, EREG, ERP29, ESAM, ESD, ESM1, ESR1, ETHE1, F10, F11, F2, F3, F5, F7, F9, FABP3, FABP5, FAM107A, FAM107B, FAP, FASLG, FCAR, FCER2, FCGR1A, FCGR3B, FCN1, FCN2, FCN3, FCRL3, FER, FETUB, FGF1, FGF10, FGF12, FGF16, FGF17, FGF18, FGF19, FGF2, FGF20, FGF23, FGF4, FGF7, FGF8, FGF9, FGFR1, FGFR2, FGFR3, FGFR4, FGG, FGR, FLRT1, FLT3, FLT3LG, FLT4, FN1, FOLH1, FRZB, FST, FSTL3, FUT3, FYN, GAPDH, GAS1, GCG, GCKR, GDF11, GDF2, GDF5, GDF9, GDI2, GFAP, GFRA1, GFRA2, GFRA3, GHR, GNLY, GNS, GOT1, GP1BA, GP6, GPC3, GPC5, GPI, GPNMB, GPT, GRAP2, GRK2, GRN, GSN, GSTA3, GSTP1, GZMA, GZMB, GZMH, H1-2, H2AZ1, HAMP, HAPLN1, HAT1, HAVCR2, HBEGF, HCK, HDAC8, HDGFL2, HGF, HGFAC, HIBADH, HINT1, HIPK3, HJV, HMGB1, HNRNPA2B1, HNRNPAB, HNRNPK, HP, HPGD, HPX, HRG, HS6ST1, HSD17B1, HSD17B10, HSPA1A, HSPD1, HTRA2, IBSP, ICAM1, ICAM2, ICAM3, ICAM5, ICOS, ICOSLG, IDE, IDS, IDUA, IFNA2, IFNG, IFNGR1, IGF1, IGF1R, IGF2R, IGFBP1, IGFBP2, IGFBP3, IGFBP4, IGFBP5, IGFBP6, IGFBP7, IL10, IL10RB, IL11RA, IL12RB1, IL12RB2, IL13, IL13RA1, IL15RA, IL16, IL17A, IL17B, IL17D, IL17F, IL17RA, IL17RB, IL17RC, IL17RD, IL18BP, IL18R1, IL18RAP, IL19, IL1A, IL1B, IL1R1, IL1RAP, IL1RAPL2, IL2, IL20, IL22, IL22RA1, IL23R, IL27RA, IL2RA, IL2RG, IL3, IL33R, IL34, IL36R, IL37, IL3RA, IL4, IL4R, IL5, IL5RA, IL6R, IL6ST, IMPDH1, IMPDH2, ING1, INHBA, INSR, ITIH4, JAG1, JAG2, JAK2, JAM2, JAM3, JAML, KAT6A, KDR, KIF23, KIR2DL4, KIR3DL2, KIR3DS1, KIRREL3, KIT, KLK11, KLK12, KLK13, KLK14, KLK3, KLK5, KLK6, KLK7, KLK8, KLKB1, KLRF1, KLRK1, KNG1, KPNA2, KPNB1, KREMEN2, KRT18, KYNU, L1CAM, LAYN, LBP, LCK, LCMT1, LCN2, LCORL, LDHB, LEP, LEPR, LGALS2, LGALS3, LGALS3BP, LGALS4, LGALS8, LGMN, LIFR, LILRB1, LILRB2, LIN7B, LMNB1, LPO, LRP8, LRPAP1, LSAMP, LTA, LTA4H, LTBR, LTF, LY86, LY9, LYN, LYVE1, LYZ, MAP2K1, MAP2K2, MAP2K4, MAPK1, MAPK11, MAPK12, MAPK13, MAPK14, MAPK3, MAPK8, MAPKAPK2, MAPKAPK3, MAPKAPK5, MAPT, MASP1, MATN2, MATN3, MB, MBD4, MBL2, MDH1, MDK, MED1, MET, METAP1, METAP2, MFGE8, MFRP, MIA, MICA, MIF, MMEL1, MMP1, MMP13, MMP14, MMP16, MMP17, MMP2, MMP3, MMP7, MMP8, MMP9, MPL, MPO, MRC1, MRC2, MSN, MSR1, MST1, MST1R, NAAA, NACA, NAGK, NAMPT, NAPA, NBL1, NCAM1, NCK1, NCR1, NCR2, NCR3, NGF, NID1, NID2, NLGN4X, NME1, NME2, NMT1, NOTCH1, NOTCH2, NOTCH3, NPPB, NR1D1, NR3C1, NRCAM, NRP1, NRXN1, NRXN3, NSFL1C, NTF3, NTN4, NTRK1, NTRK2, NUDCD3, NXPH1, OCIAD1, OLFM4, OLR1, OMD, OPCML, OSM, P4HB, PA2G4, PAFAH1B2, PAK3, PAK5, PAK6, PAPPA, PARK7, PCSK7, PCSK9, PDCD1LG2, PDE11A, PDE2A, PDE3A, PDE4D, PDE5A, PDE7A, PDE9A, PDGFA, PDGFB, PDGFC, PDGFRB, PDIA3, PDK1, PDPK1, PDXP, PEBP1, PECAM1, PES1, PF4, PFDN5, PGAM1, PGD, PGF, PGK1, PGLYRP1, PI3, PIGR, PIK3CG, PIM1, PKM, PLA2G10, PLA2G1B, PLA2G2A, PLA2G2E, PLA2G5, PLA2G7, PLAT, PLAU, PLAUR, PLCG1, PLG, PLK1, PLXNC1, POMC, PON1, POR, PPA1, PPBP, PPIA, PPIB, PPIE, PPIF, PPP3R1, PPY, PRDX1, PRDX5, PRDX6, PRKACA, PRKCA, PRKCB, PRKCD, PRKCI, PRKCQ, PRKCZ, PRL, PRLR, PROC, PROK1, PROS1, PRSS1, PRSS2, PRSS22, PRSS27, PRSS3, PRTN3, PSMA1, PSMA2, PSMA6, PSMD7, PSME1, PSPN, PTEN, PTGS2, PTH, PTHLH, PTN, PTPN1, PTPN11, PTPN2, PTPN6, RAC1, RAD51, RAN, RARRES2, RASA1, RB1, RBP4, REN, RET, RETN, RGMA, RGMB, ROBO2, ROR1, RPS27A, RPS6KA3, RPS6KA5, RPS7, RPSA, RTN4, RTN4R, S100A9, SAA1, SBDS, SCARB2, SCARF1, SCARF2, SCGB2A1, SELE, SELL, SELP, SEMA3A, SEMA3E, SEMA6A, SERPINA1, SERPINA3, SERPINA4, SERPINA5, SERPINA6, SERPINA7, SERPINC1, SERPIND1, SERPINE1, SERPINE2, SERPINF2, SERPING1, SET, SEZ6L2, SFN, SFRP1, SFTPD, SH2D1A, SHBG, SHC1, SHH, SIGLEC14, SIGLEC7, SIGLEC9, SIRT2, SKP1, SLAMF6, SLAMF7, SLC25A18, SLITRK5, SLPI, SMPDL3A, SNRPF, SNX4, SOD1, SOD2, SORCS2, SPARC, SPARCL1, SPHK1, SPHK2, SPINT1, SPINT2, SPOCK1, SPOCK2, SRC, SSRP1, SST, STAB2, STC1, STIP1, STK16, STK17B, STX1A, SYNCRIP, TACSTD2, TBK1, TBP, TEC, TEK, TF, TFF3, TFPI, TG, TGFB1, TGFB2, TGFB3, TGFBI, TGFBR2, TGFBR3, TGM3, THBS1, THBS2, THBS4, TIE1, TIMP1, TIMP2, TIMP3, TK1, TKT, TLR2, TMPRSS15, TNC, TNF, TNFRSF10A, TNFRSF11A, TNFRSF11B, TNFRSF12A, TNFRSF13B, TNFRSF13C, TNFRSF14, TNFRSF17, TNFRSF18, TNFRSF19, TNFRSF1A, TNFRSF1B, TNFRSF21, TNFRSF25, TNFRSF8, TNFRSF9, TNFSF11, TNFSF12, TNFSF13B, TNFSF14, TNFSF15, TNFSF18, TNFSF4, TNFSF8, TNNI2, TOP1, TPI1, TPM1, TPM2, TPO, TPSB2, TPSG1, TPT1, TSLP, TXNDC12, TYK2, TYMS, TYRO3, UBE2I, UBE2L3, UBE2N, UCHL1, UFC1, UFM1, ULBP1, ULBP2, ULBP3, UNC5C, UNC5D, VCAM1, VEGFA, VEGFC, VTA1, VWF, WFIKKN2, WIF1, WNT7A, XCL1, XPNPEP1, XRCC6, YES1, ZAP70

Column: JEV-5-31209-s002.xlsx-Plasma_Vesicle_Isolates-Unnamed_4
Caption: Proteomics analysis of vesicles isolated from plasma and urine of prostate cancer patients using a multiplex, aptamer-based protein array  Click here for additional data file
Genes (139): ADAMTS1, ADAMTS5, ADGRE2, ADIPOQ, AFM, ALB, AMH, ANP32B, ARTN, BGN, BMP1, BMX, C1R, CA7, CA9, CCL13, CCL15, CCL16, CCL20, CCL25, CCL27, CCL28, CCL8, CD109, CD163, CD200R1, CD226, CDH12, CDH2, CDKN1B, CDON, CRIPTO, CSF3R, CTF1, CTLA4, CTSD, CTSS, CTSZ, CXCL6, CXCL8, DDC, DDR1, EFNA5, EIF4EBP2, EPHB2, EPO, ERAP1, F2, F3, FAM107B, FASLG, FGF18, FGF19, FGF20, FGF9, FGG, FGR, FN1, FSTL3, GAS1, GNS, GP1BA, HBEGF, HDGFL2, HP, HSD17B10, HSPA8, IBSP, ICAM2, ICAM5, IFNL2, IGFBP2, IGFBP5, IL11RA, IL13RA1, IL17A, IL17RC, IL19, IL1B, IL1RAPL2, IMPDH2, JAG1, KIR2DL4, KNG1, LBP, LGALS2, LGMN, LRIG3, LRRTM3, LSAMP, MAP2K2, MAP2K4, MAPK9, MAPKAPK5, MATK, MATN2, MICA, NAMPT, NCR1, NOG, NTF3, NTF4, OCIAD1, PCSK9, PDE11A, PDE4D, PDE5A, PES1, PLAT, PPP3R1, PRLR, PROS1, PRSS1, PTEN, PTK6, RGMB, RPS3, RSPO2, SELE, SERPINA1, SFN, SFRP1, SPON1, TBP, TFPI, TG, TGFB2, TNFRSF11B, TNFRSF18, TNFSF14, TNFSF9, TNNI3, TPSG1, TSLP, TYK2, VWF, WFIKKN1, WFIKKN2, WNT7A

Column: JEV-5-31209-s002.xlsx-Urine_Vesicle_Isolates-Unnamed_4
Caption: Proteomics analysis of vesicles isolated from plasma and urine of prostate cancer patients using a multiplex, aptamer-based protein array  Click here for additional data file
Genes (59): ADAMTS1, ADAMTS5, AFM, ALB, AMH, CA9, CCL13, CCL16, CD163, CD226, CDKN1B, CDON, CRIPTO, CTF1, CTSZ, DDC, EFNA5, EPHB2, ERAP1, F3, FGF19, FGF9, FGR, GNS, HDGFL2, IBSP, ICAM5, IFNL2, IGFBP2, IGFBP5, IL17RC, IL1RAPL2, IMPDH2, JAG1, KNG1, LBP, LGMN, LRIG3, LRRTM3, LSAMP, MAP2K2, MAPKAPK5, MATK, MICA, NAMPT, NTF3, PCSK9, PES1, PTEN, SELE, SERPINA1, TFPI, TNFRSF11B, TNFRSF18, TSLP, TYK2, VWF, WFIKKN2, WNT7A
